Source: Rummagene, which extracts columns of genes from supplementary tables. Genes are given as human symbols even where the study used another organism, and not in the table's order.

Genes (9): AURKB, MAP2K2, MARK4, PIK3CB, STK24, STK26, STRADB, TLK1, TLK2
Column: 41467_2026_78814_MOESM1_ESM.pdf-0-Kinase

Genes (147): AGK, AKT1, ARAF, ATM, ATR, AURKB, AXL, CASK, CDK1, CDK10, CDK12, CDK13, CDK14, CDK16, CDK17, CDK2, CDK20, CDK4, CDK5, CDK6, CDK7, CDK9, CHEK1, CHEK2, CLK1, CLK2, CLK3, CSK, CSNK1A1, CSNK1G2, DGKA, DGKH, DYRK1B, EIF2AK2, EIF2AK3, ERN1, FAM20B, FAM20C, FER, GAK, GCK, GRK5, GSK3A, GSK3B, ILK, IRAK1, IRAK2, IRAK4, ITPK1, LATS1, LATS2, LRRK2, LYN, MAP2K1, MAP2K2, MAP2K3, MAP2K4, MAP2K5, MAP2K6, MAP2K7, MAP3K1, MAP3K10, MAP3K11, MAP3K2, MAP3K20, MAP3K21, MAP3K3, MAP3K4, MAP3K5, MAP3K6, MAP4K3, MAP4K5, MAPKAPK3, MARK1, MARK2, MARK3, MARK4, MAST3, MAST4, MASTL, MET, MLKL, MST1, MTOR, NEK1, NEK3, NEK4, NEK7, NEK8, NEK9, NLK, NPR2, OSR1, PAK2, PAK4, PAN3, PDK1, PI4KB, PIK3C3, PIK3CA, PIK3CB, PIK3CD, PIKFYVE, PIP4K2A, PIP4K2C, PKD1, PKD2, PKN1, PKN2, PLK1, PRKDC, PTK2, RAF1, RIPK4, ROCK1, ROCK2, RPS6KB2, RPS6KC1, SGK1, SGK3, SIK3, SLK, SMG1, SNRK, SRC, SRPK1, SRPK2, STK10, STK11, STK16, STK17A, STK24, STK26, STK3, STK32C, STK38L, STRADA, STRADB, TAOK2, TBK1, TLK1, TLK2, TNK2, TP53RK, ULK1, ULK3, VRK2
Column: 41467_2026_78814_MOESM3_ESM.xlsx-Data_S1_-_KinATIV_profiling-Profile_compound_in_A375_lysate

Genes (21): ADRM1, AKT1S1, APEX1, DCTN3, EIF3G, EIF3L, GAPDH, GRN, HDGF, HNRNPAB, PSMC5, PYGB, RPL15, RPL27, RPS15, SCAF11, SERPINH1, SLC10A3, TIGD5, TRIM13, UBA52
Column: 41467_2026_78814_MOESM6_ESM.xlsx-Data_S4A_A375_WT_0nM-Gene_Symbol

Genes (248): AARS1, ACAA1, ADAR, ADIPOR1, AGRN, AK2, ALYREF, AMOTL2, ANAPC13, ANKRD11, ANXA2, APH1A, ARF1, ARHGDIA, ATG12, AUP1, AURKB, BAG1, BAP1, BECN1, BEST1, BET1L, BRD4, BRMS1, C19orf44, C1QBP, CCDC12, CCDC142, CDC37, CDK11A, CDK11B, CDK4, CEMIP2, CENPL, CERS2, CFL1, CHMP1A, CHTOP, CIAPIN1, CLPTM1L, CNBP, CNTNAP3C, COG8, CRTC2, CSDE1, CSNK1A1, CSNK2B, CTBP1, CTDNEP1, DCBLD2, DCUN1D5, DDX39A, DDX3X, DDX49, DDX5, DDX56, DKC1, DNAJB1, DUS1L, DVL1, DXO, E2F6, EBNA1BP2, EEF1D, EEF2, EHD1, EIF3B, EIF3G, EIF3L, EIF4A1, EIF4B, EIF4G2, EIF4H, EIF5, EIF6, ELOVL1, ENSA, ERH, ERRFI1, FARSA, FAU, FBXO22, FDPS, FIBP, FOSL1, FOXM1, FTSJ3, GAPDH, GGCT, GNB2, GPATCH4, GPRC5A, GPS1, GPS2, GRB2, GRINA, GUK1, HDGF, HMBS, HMGN1, HNRNPA1, HNRNPDL, HNRNPH1, HNRNPL, HNRNPU, HSPA8, HSPA9, HSPD1, IFRD2, IL13RA2, IMPDH2, JTB, KCNN4, KHSRP, KIF22, KPNB1, LDHA, LETM1, LONP1, LZTS2, MAGEA2, MAGEA2B, MEAK7, MED10, MEN1, MIA, MOGS, MOK, MRPL53, MRPL55, MRPS11, MSTO1, MT2A, MYBBP1A, NACA, NBPF10, NDUFA5, NOP16, NOP2, NOP53, NOP56, NPAS2, NPIPB12, NPIPB2, NPIPB3, NPIPB4, NR1H2, NUCLEOLIN, OAZ2, OVOL2, P4HB, PABPC1, PCBP4, PDPK1, PHB1, PHB2, PHC2, PHLDA3, PKM, PLEC, PLOD3, POM121C, PPP1CA, PPP1CC, PPP1R14B, PRDX2, PRELID3B, PSMA2, PSMC5, PSMD6, PUF60, PXN, PYCR1, RAB34, RABGGTB, RACK1, RANBP1, RBM39, RBM8A, RNF126, RNPS1, RPL13, RPL13A, RPL18, RPL28, RPL30, RPL31, RPL32, RPL35, RPLP0, RPS13, RPS15, RPS19BP1, RRP12, SAP30BP, SCRIB, SDF4, SERBP1, SERPINH1, SF1, SH3BGRL3, SHC1, SHMT2, SIRT7, SLC16A1, SLC25A6, SLC2A1, SLC38A2, SLC43A3, SMARCE1, SMIM15, SMPD4, SNRPB, SNX22, SNX5, SOX10, SRM, SRSF7, SRSF9, STARD7, STOML2, SYVN1, TAF10, TAF1D, TARBP2, THAP7, TIAL1, TMEM115, TMEM179B, TPM3, TRAF4, TRIR, TRMT1, TRMT112, TUFM, UBA52, UBE2M, UBE2Q1, USF1, VIM, WDR13, WDR46, WDR74, WDR83, WWTR1, YKT6, YY1AP1, ZBTB45
Column: 41467_2026_78814_MOESM6_ESM.xlsx-Data_S4B_A375_WT_100nM-Gene_Symbol

Genes (23): ATL2, C1orf35, CCT7, CIRBP, DHPS, EMP3, FAM32A, GRHPR, GRINA, HNRNPA1, ITPRID2, METAP2, MOV10, NME1-NME2, RAB11B, RNPS1, RPL26L1, RUSF1, SAE1, SERPINH1, TAF1C, TMEM129, TRIOBP
Column: 41467_2026_78814_MOESM6_ESM.xlsx-Data_S4C_A375_G579S_0nM-Gene_Symbol

Genes (18): AKT2, CENPL, CIRBP, CRTC2, GSN, IRF3, MDH2, MT2A, NPDC1, PTBP1, RUVBL2, SAE1, SSBP4, SZRD1, TAF10, TRAPPC4, TRIM13, UBALD1
Column: 41467_2026_78814_MOESM6_ESM.xlsx-Data_S4D_A375_G579S_100nM-Gene_Symbol

Genes (16): APRT, BRI3, CD44, CKB, CNOT9, CSNK1E, FANCG, GRIN3B, HMG20B, KHNYN, MRPS12, PIH1D1, RPL38, RPL7A, SUGP2, UNKL
Column: 41467_2026_78814_MOESM6_ESM.xlsx-Data_S4E_CAL51_WT_0nM-Gene_Symbol

Genes (242): ACIN1, ACTG1, AJUBA, AK2, ALDOA, ALYREF, ANKRD11, ANXA5, APEX1, ARHGDIA, ARL6IP1, ARMCX6, ATF4, ATP5F1B, AUP1, BAP1, BCAR1, BCLAF1, BIRC5, BMP4, BOD1, BRI3, BRMS1, BSG, C19orf44, C1QBP, C1orf35, CALR, CCDC12, CCND1, CDC37, CDC42SE1, CDCA3, CDK16, CDK2AP2, CERS1, CLSTN1, CNBP, CNN2, COX7A2, CSNK1D, CSTB, CTBP1, CUTA, DCUN1D5, DDX19A, DDX39A, DDX39B, DDX41, DDX5, DDX56, DNAJB1, DNAJC8, DTYMK, DUS1L, DYNLL1, EEF2, EIF1, EIF3G, EIF4A1, EIF4A2, EIF4A3, EIF4G2, EIF4H, EIF6, EMG1, ENSA, EOLA2, ETF1, EZR, FANCG, FASTKD4, FBL, FLII, GAPDH, GNB2, GNL3, GSPT1, H2AZ1, H3-3B, HCFC1R1, HDAC7, HNRNPA1, HNRNPDL, HNRNPH1, HNRNPL, HOXA10, HOXA9, HSPA8, HSPA9, IFRD2, ILF2, IMPDH2, INTS11, ISYNA1, IVNS1ABP, JAG1, JPT1, JTB, LYAR, MAD2L1, MATR3, MORF4L1, MRPL53, MRPL55, MRPL9, MSTO1, NAA50, NACA, NECTIN2, NOP16, NOP2, NPIPB11, NPIPB12, NPIPB3, NUP62, OAZ2, P4HB, PABPC1, PABPC4, PAF1, PCSK7, PHB2, PHF23, PIH1D1, PITPNM1, PKM, PLK2, PLXND1, POLR2E, POLR2J3, POLRMT, POM121C, PPP1CA, PPP1CC, PRC1, PRMT5, PSMD2, PTBP1, PTMA, PTOV1, PUF60, PWP2, PYCR1, RAB34, RABGGTB, RACK1, RAN, RANBP1, RAVER1, RBM23, RBM39, REEP4, RHEB, RNF126, RNF40, RNPS1, RPL10, RPL10A, RPL13, RPL13A, RPL17, RPL18, RPL23, RPL24, RPL3, RPL30, RPL32, RPL35, RPL4, RPL41, RPL6, RPL7A, RPL9, RPS13, RPS14, RPS15A, RPS17, RPS19BP1, RPS20, RPS23, RPS24, RPS25, RPS28, RPS3A, RRP7A, RUMY1, RUMY2, S100A4, SDHC, SERBP1, SF1, SF3A1, SF3A2, SFPQ, SHMT2, SIK1, SLC25A1, SLC25A11, SLC25A3, SLC25A39, SLC25A6, SLC35B1, SLC35E2B, SLC38A2, SMPD4, SNRNP200, SNRPA1, SPOUT1, SRRM2, SRSF2, SRSF9, SSRP1, STARD7, STRN4, SUPT4H1, SYNCRIP, TAF10, TAGLN, TARBP2, TBCB, TCP1, TFAP2A, TGFB1I1, TM4SF1, TMEM11, TMEM115, TPM1, TPM3, TPT1, TRA2B, TRAF4, TUBB6, TUFM, TUG1, UBE2D3, UBE2I, UBE2S, VCP, WWTR1, YWHAZ, ZFAND5
Column: 41467_2026_78814_MOESM6_ESM.xlsx-Data_S4F_CAL51_WT_100nM-Gene_Symbol

Genes (15): CDC37, CLIC1, DDX39A, FDPS, FIBP, LAMTOR1, PIEZO1, PLEKHJ1, PPIA, RAB1B, RPL27, RPS29, TLE2, TRNP1, XPO1
Column: 41467_2026_78814_MOESM6_ESM.xlsx-Data_S4G_CAL51_G579S_0nM-Gene_Symbol

Genes (27): ARPC4-TTLL3, CD81, CYBC1, DYNC2I2, FAAP20, GRN, HMGN1, HNRNPD, JUP, LGALS1, MBD3, MCMDC2, MRPL53, NDUFV1, PLEKHJ1, PSMB4, RAB1B, RAB5IF, RPL10, RPS5, SAT2, STXBP2, TPT1, TRNP1, TUBG1, WDR91, ZWINT
Column: 41467_2026_78814_MOESM6_ESM.xlsx-Table_S4H_CAL51_G579S_100nM-Gene_Symbol

Genes (11): ACTG1, ATG4B, ATP5PB, CALU, GPS2, HMGN1, MAT2A, PIH1D1, SH3GL1, ST3GAL4, TMEM179B
Column: 41467_2026_78814_MOESM6_ESM.xlsx-Table_S4I_DLD1_WT_0nM-Gene_Symbol

Genes (179): ACAA1, ADIPOR1, AIRIM, ALYREF, ARFGAP1, ATG4B, ATP5MC1, ATP6V0B, AURKB, BET1L, BLMH, BOD1, BRD4, C19orf44, C1QBP, CALR, CD151, CDC42SE1, CDIPT, CDK11A, CHMP1A, CIAO2B, CNBP, CNPY2, COL9A3, CTBP1, CTBP2, CTDNEP1, DARS2, DAZAP1, DCBLD2, DCUN1D5, DDX3X, DDX47, DDX5, DDX56, DHPS, DHX15, DKC1, DPP9, DRAP1, DYNLL1, EEF2, EIF3H, EIF4A1, EIF4G2, EMG1, ENSA, ERCC1, EWSR1, EXOSC3, EXOSC9, FASTKD4, FOSL1, FOXM1, FTSJ3, GNB2, GPATCH4, GPRC5A, GPS1, GRINA, GTF2F1, HNRNPA1, HNRNPD, HNRNPH1, HNRNPL, HNRNPU, HSPA9, HSPD1, IGFBP3, IMPDH2, INHBA, INO80E, INTS11, ITGA3, JMJD4, KCNN4, KHSRP, KNOP1, LBHD1, LGALS3BP, LIF, LMF2, M6PR, MEN1, MFSD12, MOGS, MRPL51, MRPL55, MRPL9, MSTO1, NAA50, NACA, NOP16, NOP2, NPIPA1, NR2C2AP, P4HB, PAN2, PCBP4, PDPK1, PEA15, PGAP6, PHB2, PKM, POLR1C, POLR2E, PRELID3B, PRPF8, PRRC2A, PSMC3, PSMD4, PSME3, PTRH2, PXN, RAB34, RABGGTB, RACK1, RAVER1, RBM39, REEP4, RFXANK, RHOT2, RIC8A, RNF126, RNPS1, RPL11, RPL13A, RPL18, RPL27, RPL3, RPL30, RPL4, RPL7A, RPLP0, RPS10, RPS17, RPS25, RPS3A, RPS8, RRP7A, SERF2, SF1, SF3B2, SHC1, SHISA5, SIRT7, SLC2A1, SLC35B2, SLC35E2B, SLC38A2, SMIM7, SNRPA1, SNRPB2, SOX10, STOML2, TAF1D, TNPO2, TPM1, TPT1, TRAF4, TRIM28, TRIR, UBE2M, UBE2Q1, UBE2S, UBE2V1, UBXN1, UQCRQ, USP22, VGLL4, VIM, WDR74, YBX3, YTHDF1, YY1AP1, ZFAND5, ZNF384, ZNF7
Column: 41467_2026_78814_MOESM6_ESM.xlsx-Table_S4J_DLD1_WT_100nM-Gene_Symbol

Genes (29): BCAR1, CD81, CDK11A, COMMD4, DAXX, EHD1, EPCAM, FDFT1, GSTP1, HDAC7, HMGA1, IRF3, METTL2B, MYL12A, NACC1, NAT9, NRDC, POLD4, PQBP1, RAB11B, REXO2, RHOC, RPL7A, RPS15, SLC2A4RG, SPINT2, TM7SF2, UBE2M, UBXN11
Column: 41467_2026_78814_MOESM6_ESM.xlsx-Table_S4K_DLD1_G579S_0nM-Gene_Symbol

Genes (86): AKT2, ANKRD11, AP3D1, ARHGDIA, ATIC, CARS1, CCAR1, CD151, CLDND1, COMMD4, COPS6, CORO1B, CORO1C, CPNE1, CSNK2B, CTBP1, DDX5, DDX56, EIF1AD, EIF4A1, EIF4G2, EPCAM, ERRFI1, EWSR1, FASTKD4, FLII, FLNA, GTSE1, HBS1L, HINT1, HMGN3, HNRNPH1, HP1BP3, HSD17B10, HSPD1, IFRD2, LAMA5, LMF2, LRCH4, MAT2A, MGAT4B, MGST3, MRPL27, MSTO1, MYL6, NAT9, NOP56, NPIPB3, NSMF, P4HB, PKMYT1, PLXNB2, POM121, PPOX, PRPF40A, PSMD11, PSMD13, PSMD2, PSME2, RACK1, RBM3, RHOC, RHOF, RHOT2, RORA, RPL30, RPL7A, RPS24, SF1, SFPQ, SHISA5, SLC16A1, SLC25A1, SLC75A1, SPINT1, SPTLC1, SRP19, STARD10, STRN4, SUGP2, TBC1D3C, TPI1, TPRA1, TRAF4, UBE2M, UBE2N
Column: 41467_2026_78814_MOESM6_ESM.xlsx-Table_S4L_DLD1_G579S_100nM-Gene_Symbol

Genes (24): ARPC1A, CALR, CCDC88A, CD151, CIRBP, COL18A1, H3-3B, LTA4H, MPDU1, PDAP1, PLEKHG4, POLR2E, POLR2I, PTPRA, RASA4, RPL7A, RPS11, RPS18, SDC1, SLC35E2B, TPM4, VEGFA, XPO5, ZBED11
Column: 41467_2026_78814_MOESM6_ESM.xlsx-Table_S4M_MDA-MB-231_WT_0nM-Gene_Symbol

Genes (148): ACP2, ACTB, AJUBA, ALYREF, ARHGDIA, ARL6IP1, ARPC1A, ARRDC1, ASXL1, ATP5MF, ATXN2L, AURKB, BAG1, BCL2L1, BOD1, BRMS1, BUD31, BZW1, CALR, CCNL2, CD46, CDC37, CDC42SE1, CHMP1A, CORO1C, CSNK1D, CYREN, DAXX, DDX39A, DDX3X, DDX56, DMAP1, DNAJB6, DNMBP, DPP7, DPP9, EEF2, EHD1, EIF1, EIF4A1, EIF4G2, EIF6, ELOB, ELOVL1, ENC1, ENO1, EOLA2, EPHA2, F3, FAU, FCGRT, FLNA, FLOT1, FOSL1, GAK, GPRC5A, HBEGF, HMGA1, HMGN1, HNRNPAB, HNRNPH1, HNRNPL, HSPA8, IFRD2, ILF2, IRF1, ITGA5, KHSRP, KRI1, KRR1, MBD1, MFSD12, MT1E, MTA2, MUC1, MUS81, MYH9, NADK, NECTIN2, NELFCD, NEU1, NFE2L2, NFKBIA, NUP62, PHC2, PLAU, PLEC, PLK2, POLD2, POLR1C, PRELID3B, PSMC3, PSMC5, PTBP1, PXN, RAB34, RAN, RELA, RFWD3, RGL2, RHOC, RND3, RNPS1, RPL10A, RPL13, RPL18, RPL19, RPL23, RPL3, RPL30, RPL32, RPL4, RPL41, RPL8, RPL9, RPS14, RPS15A, RPS17, RPS6, RRP7A, SF1, SHARPIN, SLC2A1, SMNDC1, SMPD4, SNAI2, SNRPB, SNX5, SRSF1, SRSF5, SUPT4H1, SZT2, TAGLN2, TNFRSF1A, TNIP1, TOMM20, TPRA1, TPT1, TRMT1, TSC22D1, UBE2J2, VEGFA, VPS51, WDR1, WDR45B, WDR46, ZFAND5, ZNF276
Column: 41467_2026_78814_MOESM6_ESM.xlsx-Table_S4N_MDA-MB-231_WT_100nM-Gene_Symbol

Genes (20): AHCY, CAV1, DUS1L, EIF3I, ENC1, FASTK, FTSJ1, HYI, PSME2, PTPRF, RAB34, RIC8A, RPL13A, RPL18A, SAT2, SLC25A1, SPAG5, SPTAN1, TPD52L2, WDR45
Column: 41467_2026_78814_MOESM6_ESM.xlsx-Table_S4O_MDA_G579S_0nM-Gene_Symbol

Genes (40): ACADVL, AUP1, CFL2, CHORDC1, CLK1, CSNK1D, CUTA, CYP1B1, DDX39B, DDX5, DDX56, EEF2, EHD1, EIF4A2, EIF4G1, EIF4G2, GPI, HNRNPH1, HNRNPL, IFRD2, LRRFIP2, MRPL2, MRPL9, MT2A, NACA, NFE2L2, NPTN, OGFOD3, PABPC1, PLAU, PTOV1, RPL13A, RPL3, RPLP0, SERPINE1, TPRA1, VPS29, WDR45, ZFAND5, ZNF706
Column: 41467_2026_78814_MOESM6_ESM.xlsx-Table_S4P_MDA_G579S_100nM-Gene_Symbol

Genes (865): ABCA1, ABCA10, ABCA12, ABCA13, ABCA2, ABCA4, ABCA7, ABCA8, ABCA9, ABCB1, ABCB5, ABCC8, ABCC9, ACACA, ACACB, ACAN, ADAM29, ADAMTS12, ADAMTS16, ADAMTS18, ADAMTS19, ADAMTS2, ADAMTS20, ADAMTS7, ADAMTS9, ADAMTSL1, ADAMTSL3, ADCY1, ADCY10, ADCY8, ADGB, ADGRB1, ADGRB2, ADGRB3, ADGRG4, ADGRL2, ADGRL3, ADGRV1, ADPRHL1, AFF2, AGAP2, AGBL1, AGRN, AHDC1, AHNAK, AHNAK2, AKAP13, AKAP6, AKAP9, ALK, ALMS1, ALPK2, ALPK3, ANK1, ANK2, ANK3, ANKRD11, ANKRD17, ANKRD30A, ANKRD36, ANKS1B, APC, APC2, APOB, ARAP2, ARFGEF3, ARHGAP35, ARHGEF17, ARHGEF4, ARID1A, ARID1B, ARID2, ASCC3, ASH1L, ASPM, ASTN1, ASTN2, ASXL1, ASXL3, ATM, ATP10A, ATP13A5, ATP8A2, ATR, ATRNL1, ATRX, AUTS2, B4GALNT4, BAHCC1, BAZ2B, BCL11B, BCL9, BCOR, BCORL1, BDP1, BICRA, BIRC6, BLTP1, BOD1L1, BPTF, BRAF, BRCA1, BRCA2, BRINP3, BRWD1, BRWD3, BSN, C10orf71, C2CD3, C3, C4orf54, CACNA1A, CACNA1B, CACNA1C, CACNA1D, CACNA1E, CACNA1F, CACNA1G, CACNA1H, CACNA1I, CADPS, CAMSAP1, CAMSAP3, CAMTA1, CARD11, CASKIN1, CASZ1, CCDC141, CCDC187, CCDC88B, CCDC88C, CD163L1, CDC42BPA, CDH10, CDH18, CDH23, CDH8, CDH9, CDKN2A, CECR2, CELSR1, CELSR2, CELSR3, CENPE, CENPF, CEP250, CEP295, CEP350, CFAP46, CFAP47, CFAP54, CFAP65, CFTR, CHD4, CHD5, CHD6, CHD7, CHD8, CHD9, CHL1, CIC, CIT, CMYA5, CNOT1, CNTN5, CNTNAP2, CNTNAP4, CNTNAP5, COL11A1, COL11A2, COL12A1, COL14A1, COL15A1, COL19A1, COL1A2, COL20A1, COL22A1, COL24A1, COL27A1, COL2A1, COL3A1, COL4A1, COL4A2, COL4A3, COL4A4, COL4A5, COL5A1, COL5A2, COL5A3, COL6A3, COL6A5, COL6A6, COL7A1, CPLANE1, CPS1, CR1, CRACD, CRB1, CREBBP, CROCC, CROCC2, CRYBG3, CSMD1, CSMD2, CSMD3, CSPG4, CTNNA2, CTNND2, CTTNBP2, CUBN, CUX1, CUX2, DCC, DCDC1, DCHS1, DCHS2, DDX60L, DGKH, DGKI, DIDO1, DISP3, DLG5, DLGAP2, DMBT1, DMD, DMXL1, DMXL2, DNAH1, DNAH10, DNAH11, DNAH12, DNAH14, DNAH17, DNAH2, DNAH3, DNAH5, DNAH6, DNAH7, DNAH8, DNAH9, DNHD1, DOCK1, DOCK10, DOCK2, DOCK3, DOCK4, DOCK8, DOP1B, DOT1L, DPP10, DSCAM, DSCAML1, DSP, DST, DUOX1, DYNC1H1, DYNC2H1, DYSF, EGFR, EIF4G1, EP300, EP400, EPB41L3, EPG5, EPHA3, EPHA5, EPHA6, EPHA7, EPPK1, ERBB4, ERICH3, EVC2, EVPL, EXPH5, EYS, F5, F8, FAM135B, FANCM, FASN, FAT1, FAT2, FAT3, FAT4, FBF1, FBN1, FBN2, FBN3, FBXW7, FCGBP, FER1L6, FGD5, FHOD3, FLG, FLG2, FLNA, FLNB, FLNC, FLT4, FMN1, FMN2, FN1, FNDC1, FRAS1, FREM1, FREM2, FREM3, FRMPD1, FRY, FRYL, FSIP2, FSTL5, GCN1, GLI2, GLI3, GLOD4, GOLGA3, GOLGA6L2, GOLGB1, GON4L, GPR158, GPR179, GREB1, GRIA1, GRID2, GRIN2A, GRIN2B, GRIN3A, GRM1, GRM3, GRM7, GRM8, GTF3C1, HCN1, HDAC9, HECTD4, HECW1, HECW2, HELZ2, HERC1, HERC2, HIVEP1, HIVEP2, HIVEP3, HLA-A, HLA-B, HLA-C, HLA-DQB1, HLA-DQB2, HLA-DRB1, HLA-DRB5, HMCN1, HMCN2, HSPG2, HTT, HUWE1, ICE1, IGF2R, IGFN1, IGSF10, IGSF9B, INPPL1, INTS1, IRS2, ITGAD, ITPR1, ITPR2, ITPR3, JMJD1C, KALRN, KCNB2, KCNH2, KCNH7, KCNH8, KCNN3, KCNT2, KDM2B, KDM5A, KDM6A, KDR, KEAP1, KIAA1217, KIAA1549, KIAA1549L, KIAA1671, KIF1A, KIF20B, KIF21A, KIF26A, KIF26B, KIF7, KMT2A, KMT2B, KMT2C, KMT2D, KNDC1, KRAS, LAMA1, LAMA2, LAMA3, LAMA5, LAMB4, LAMC3, LCT, LILRA2, LILRB1, LILRB3, LIMCH1, LMTK3, LOXHD1, LPA, LRBA, LRP1, LRP1B, LRP2, LRRC7, LRRIQ1, LRRK1, LRRK2, LRTM3, LTBP1, LYST, MACF1, MAGEC1, MAGEL2, MAGI1, MAGI2, MALRD1, MAP1A, MAP1B, MAP2, MAST1, MAST4, MBD5, MDGA2, MDN1, MECOM, MED12, MEGF8, MGA, MGAM, MGAM2, MICAL3, MIDEAS, MKI67, MN1, MPDZ, MPRIP, MRC1, MRC2, MRM3, MROH1, MROH2B, MSH6, MT-CYB, MT-ND1, MT-ND4, MT-ND5, MT-ND6, MTCL1, MTCL2, MTCL3, MTOR, MTUS2, MUC12, MUC16, MUC17, MUC19, MUC2, MUC21, MUC22, MUC3A, MUC4, MUC5AC, MUC5B, MUC6, MXRA5, MYCBP2, MYH1, MYH13, MYH14, MYH15, MYH2, MYH3, MYH4, MYH6, MYH7, MYH7B, MYH8, MYH9, MYLK, MYO10, MYO15A, MYO15B, MYO16, MYO18A, MYO18B, MYO3A, MYO5B, MYO7A, MYO7B, MYO9A, MYO9B, MYOM2, MYOM3, MYT1L, NACA, NALCN, NAV1, NAV2, NAV3, NBAS, NBEA, NBEAL1, NBEAL2, NCAM2, NCKAP5, NCKAP5L, NCOA6, NCOR1, NCOR2, NEB, NEFM, NES, NEXMIF, NF1, NID2, NIPBL, NLGN2, NLRC5, NLRP1, NLRP13, NLRP3, NLRP4, NLRP5, NOS1, NOS3, NOTCH1, NOTCH3, NOTCH4, NPAP1, NRAS, NRK, NRXN1, NRXN2, NRXN3, NSD1, NSD2, NWD1, NYAP2, OBSCN, OBSL1, OR4Q3, OTOF, OTOG, OTOGL, PAPPA, PAPPA2, PBRM1, PCARE, PCDH10, PCDH15, PCDH17, PCDH7, PCDH8, PCDH9, PCDHA6, PCDHB14, PCDHB6, PCDHB7, PCLO, PCNT, PCNX1, PCNX2, PCSK5, PDE10A, PDE3A, PDZD2, PDZRN4, PEG3, PGR, PHF3, PIEZO1, PIEZO2, PIK3C2G, PIK3CA, PIK3CG, PKD1, PKD1L1, PKD1L2, PKDREJ, PKHD1, PKHD1L1, PLCB3, PLCB4, PLCE1, PLCL1, PLEC, PLEKHG4B, PLXNA1, PLXNA2, PLXNA3, PLXNA4, PLXNB1, PLXNB2, PLXNB3, PLXND1, POLE, POLQ, PPFIA2, PPP1R3A, PPP1R9A, PRDM9, PREX1, PREX2, PRKDC, PRR12, PRRC2A, PRRC2B, PRRC2C, PRSS3, PRUNE2, PSME4, PTCH1, PTEN, PTPN13, PTPRB, PTPRC, PTPRD, PTPRF, PTPRK, PTPRM, PTPRN2, PTPRQ, PTPRS, PTPRT, PTPRZ1, PXDN, PXDNL, QSER1, RALGAPA2, RANBP2, RB1, RBBP6, RELN, RERE, REV3L, RIF1, RIMBP2, RIMS1, RIMS2, RNF17, RNF213, ROBO1, ROBO2, ROS1, RP1, RP1L1, RTL1, RYR1, RYR2, RYR3, SACS, SALL1, SALL3, SALL4, SAMD9, SAMD9L, SBF1, SCAF1, SCN10A, SCN11A, SCN1A, SCN2A, SCN3A, SCN4A, SCN5A, SCN7A, SCN8A, SCN9A, SCNN1A, SDK1, SDK2, SEC16A, SEMA3A, SETBP1, SETD1A, SETD1B, SETD2, SHANK1, SHANK2, SHANK3, SHROOM2, SHROOM3, SI, SIGLEC1, SIPA1L2, SIPA1L3, SLC15A1, SLC25A5, SLC4A3, SLC8A1, SLIT1, SLIT2, SLIT3, SLITRK2, SLITRK5, SLX4, SMAD4, SMARCA4, SMG1, SORCS1, SORCS3, SORL1, SPAG17, SPATA31D1, SPATA31E1, SPATA31H1, SPEF2, SPEG, SPEN, SPHKAP, SPTA1, SPTAN1, SPTB, SPTBN1, SPTBN2, SPTBN4, SPTBN5, SRCAP, SRCIN1, SRRM2, ST18, STAB1, STAB2, STAG2, STARD9, STK11, SVEP1, SVIL, SYNE1, SYNE2, SZT2, TACC2, TAF1, TAF1L, TANC2, TAS1R2, TAS2R43, TBC1D4, TCHH, TDRD15, TDRD6, TECTA, TENM1, TENM2, TENM3, TENM4, TENT5B, TEP1, TET3, TEX15, TG, THADA, THSD7A, THSD7B, TIAM1, TLL1, TLN1, TLN2, TMEM132C, TMEM132D, TNC, TNIK, TNN, TNR, TNRC18, TNRC6A, TNRC6B, TNRC6C, TNS1, TNXB, TP53, TP53BP1, TPR, TPTE, TRANK1, TRIO, TRIOBP, TRIP12, TRMT2A, TRPM3, TRPM6, TRPS1, TRRAP, TSHZ3, TTBK1, TTC28, TTC6, TTN, TYRO3, UBR4, UBR5, UNC13A, UNC13B, UNC13C, UNC5D, UNC79, UNC80, USF3, USH2A, USP34, USP9X, UTP20, UTRN, VCAN, VPS13A, VPS13B, VPS13C, VPS13D, VWF, WDFY3, WDFY4, WDR17, WDR87, WIZ, WNK1, WNK2, XDH, XIRP1, XIRP2, YLPM1, ZAN, ZC3H13, ZDBF2, ZEB2, ZFC3H1, ZFHX2, ZFHX3, ZFHX4, ZFPM1, ZFPM2, ZFYVE26, ZNF106, ZNF208, ZNF236, ZNF257, ZNF292, ZNF316, ZNF318, ZNF407, ZNF423, ZNF462, ZNF469, ZNF516, ZNF536, ZNF638, ZNF717, ZNF729, ZNF804A, ZNF804B, ZNF831, ZNF99, ZXDA, ZZEF1
Column: 41467_2026_78814_MOESM11_ESM.xlsx-Data_S9C_-_Recurrent_Mutations-Gene

Paper: PMC13778204 (part 1 of 2)
